Source: Rummagene, which extracts columns of genes from supplementary tables. Genes are given as human symbols even where the study used another organism, and not in the table's order.

Genes (6): KDR, VEGFC, VEGFA, LYVE1, FLT4, PECAM1
Column: nn4c06595_si_001.pdf-3-Gene

Paper: PMC11308920
